Paper: PMC3739786
Source: Rummagene, which extracts columns of genes from supplementary tables. Genes are given as human symbols even where the study used another organism, and not in the table's order.

Column: pone.0072359.nxml--Primer_probe
Caption: water to yield a 20-µl reaction volume. All of the real-time primers and probes (**Table 1**)  Primer and probe sequences used for real-time PCRIL1βTNFαIL6MCP1MIP1αKCα-SMAFGF7VEGFAGAPDH
Genes (6): CALCA, CCL2, FGF7, GAPDH, IL6, VEGFA
